Paper: PMC12037249
Gene lists read by software from the paper's tables and supplementary files (Rummagene). Names were converted to human gene symbols, whatever the organism studied; row order is not kept.

Column: MI2025-8862004.nxml-Table_1-Gene
Genes (65): ACE ACTC1 ADAM12 C2 C3 C4A CARD11 CASP1 CCL2 CCL5 CCR1 CCR2 CCR5 CFB COLEC11 CR1 CTLA4 CXCL10 CXCL8 CXCL9 FCN2 FCN3 FOXO3 HP IFNG IL10 IL12B IL17A IL17F IL18 IL1A IL1B IL1RN IL4 IL4R IL6 LGALS3 LTA MASP2 MBL2 MICA MIF MMP2 MMP9 MYH7 NLRP1 NOS2 PDCD1 PIK3CG PTPN22 SAC3D1 SCN5A SLC11A1 TGFB1 TIRAP TLR1 TLR2 TLR4 TLR5 TLR6 TLR9 TNF TYK2 VIPR1 VIPR2
